Gene lists read by software from the paper's tables and supplementary files (Rummagene). Names were converted to human gene symbols, whatever the organism studied; row order is not kept.

Genes (21): ABCB10, CASP8, COQ10A, FARS2, FYN, HSD3B1, IMMP2L, LYRM4, MRPL41, MYH6, NDUFAF6, PNPLA7, SCO1, SLC30A6, SPATA19, TMEM71, TOMM40L, TRAK2, WWOX, XAF1, ZFHX3
Column: 12915_2021_Article_1206.nxml--Gene_symbol; 12915_2021_1206_MOESM3_ESM.docx-1-Gene_Symbol; 12915_2021_1206_MOESM3_ESM.docx-3-Gene_symbol
Caption: To identify putative N-mt genes, we used a merged list of 1801 Ensembl UMD **3**  Selection scan results for 21 candidate genesLYRM4COQ10ATOMM40LFARS2MRPL41SCO1ABCB10NDUFAF6IMMP2LSPATA19HSD3B1TRAK2WWOXSLC30A6MYH6CASP8FYNTMEM71PNPLA7XAF1ZFHX3

Paper: PMC8764764
